Paper: PMC9938621
Source: Rummagene, which extracts columns of genes from supplementary tables. Genes are given as human symbols even where the study used another organism, and not in the table's order.

Column: 12958_2023_1070_MOESM3_ESM.xlsx-Sheet1-Table_SⅣ_Functional_annotation_and_Subcellular_Location_of_common_markers_for_nirsERT_and_rsERT; 12958_2023_1070_MOESM3_ESM.xlsx-Sheet1-Unnamed_1; 12958_2023_1070_MOESM3_ESM.xlsx-Sheet1-Unnamed_2
Caption: fluid-specific DEGs. We found that these common DEGs were significantly enriched in extracellular exosome (GO:007006**2**)  Additional file 3: Table S2. Functional enrichment of uterine fluid DEGs
Genes (22): RAMP2 RNF125 NFIB STX19 ALDH3B2 TRAK1 SUDS3 ZNF436 ZNF652 ANAPC4 TCEA3 PKP2 GNG11 GBP2 STK39 HSD11B2 MAP2K6 ANKRD35 GATA2 ADH5 BAG5 OFD1

Column: 12958_2023_Article_1070.nxml--HGNC_ID; 12958_2023_Article_1070.nxml--Approved_symbol
Caption: with model prediction based on mean decrease accuracy and the Gini index was performed [**3**]  List of predictive markers selected by random forest algorithmPRKXPGRSUDS3ARPC1BTTC3PRR15LMPHOSPH10PKHD1L1HPRT1KAT6BSOX7PIKFYVESLF2SMARCD2GPM6BCSRP2CREB3L4TCEA3THEM4OFD1GLRXRABGAP1LAMOTL1GBP2ANKRD35PPIHSTRBPSTK39OGFOD1NFIAPRICKLE2PKP2STEAP4GATA2RNF125MAP2K6ALDH3B2STX19HEY2PPP4R2IGF1ZNF516NKAPD1SALL1RMI1TFCP2L1ZNF436PLD6ADH5DDIT4SMYD3WDR77TCAF1OPRK1HMGN5CREB3L1NTPCRSOX17RAB15BAG5NFIBRAMP2FOXO3PIP5K1BSLC35E2BHIBCHHSD11B2MAGED1RHOBTB3GGTA1GGTA2PANAPC4NUP153XDHTIPARPSOCS3ZNF652TRAK1PATZ1BTG3COPS2MXRA7GNG11SWI5LITAFNME4MSX1
Genes (86): SLF2 ZNF516 ZNF436 HEY2 PRKX HPRT1 NTPCR RAMP2 PPP4R2 NME4 TRAK1 SMARCD2 OGFOD1 RAB15 PLD6 ARPC1B RNF125 ZNF652 RMI1 SALL1 GNG11 STK39 NUP153 IGF1 FOXO3 XDH STEAP4 GATA2 SOX7 ALDH3B2 SOX17 SUDS3 COPS2 RHOBTB3 THEM4 HIBCH TIPARP BAG5 CREB3L1 CSRP2 GBP2 OFD1 GGTA1 DDIT4 OPRK1 MAP2K6 TTC3 HMGN5 NFIA ANKRD35 ANAPC4 TCAF1 PIKFYVE PGR MPHOSPH10 STRBP LITAF PATZ1 PKHD1L1 KAT6B PRICKLE2 SMYD3 NFIB PPIH GPM6B PRR15L PKP2 GLRX NKAPD1 AMOTL1 PIP5K1B RABGAP1L TCEA3 CREB3L4 HSD11B2 SOCS3 SWI5 MXRA7 ADH5 SLC35E2B TFCP2L1 STX19 WDR77 BTG3 MAGED1 MSX1
